Paper: PMC9845989 (part 1 of 3)
Source: Rummagene, which extracts columns of genes from supplementary tables. Genes are given as human symbols even where the study used another organism, and not in the table's order.

Column: can-22-0423_supplementary_table_s6_suppst6.xlsx-SUM149_pSTAT3_Target_List-Unnamed_6
Caption: Supplementary Table S6  Click here for additional data file
Genes (2234): ARL6IP4, RAPGEFL1, LRP1, EED, LSR, TAF9B, ULBP1, RAI1, DOCK3, SLC39A6, ELF3, PRADC1, DBNDD2, IL4I1, IRF7, HEXIM1, CCN5, VAMP8, TUBB2A, RABGGTA, PTRH1, CHD5, NLE1, ATRIP, MYL6, PDE4A, REM1, ST7L, IFT25, EFCAB14, ISLR, ZFP3, MAPKAPK3, COMMD4, SETD1B, ZNF547, INSM1, HOOK2, ANKRD10, TRIM46, PRR19, PCSK6, FIBP, SLPI, GP1BA, SAYSD1, BIRC7, DNASE2, DNAL4, MKLN1, KCNK5, SRMS, PPDPF, DNAI7, JPT1, TOR4A, HIKESHI, IGFLR1, BNIP1, GTPBP1, RPS21, NLGN2, MC1R, EPPIN-WFDC6, ZNF526, NRAP, CSRNP1, MAP3K6, REEP2, PTP4A1, PRPF8, INTS5, EFNA1, EDEM2, EXOC3L1, CTDSP2, FPR3, UPF3A, CD7, PIP4K2B, COL20A1, LEMD2, PKN1, CPXM1, PTPRA, EFEMP2, LGI4, RAB27A, SERPING1, CEBPD, LOC728743, DTX3L, UBOX5, AUP1, PATL2, GSTP1, VAV2, SPINT2, PCDHGC5, SPA17, ADAM15, OPRL1, SLC7A5, THRAP3, GRIPAP1, ISYNA1, H3-3B, MOGS, PTCHD3, ARV1, ZFYVE19, PDE3A, MED16, SIPA1, ZNF623, TMEM129, ASAP2, RPE65, ADD1, SAMD4B, SETD5, MROH7, FKBP8, ATF5, FBLN5, ACTN2, STIP1, RNPEP, NANOS3, ACTG1, RHBDD2, WDR62, CTF1, SLC39A5, RBPJL, RHOF, NOL10, PRSS57, BPNT2, HELB, FMN1, CLK1, CPA5, EMP3, KYAT3, STAT1, SHC2, SMG5, GIGYF1, ACOT11, UNC45B, CDS2, TMEM221, TUT1, SYDE1, MOV10, VPS37B, CIMIP2A, ANO8, MNMIP1, AP1M2, NYNRIN, IL19, CHAMP1, TBX10, NRARP, KCNK15, YIPF1, AJM1, SLC35D2, NOC2L, PROSER3, GAS1, ZNF646, BPIFA3, DPH3, OTUD5, HNRNPAB, SLC25A11, EFNA3, MSS51, GSR, C9orf43, FAM178B, S1PR2, ORMDL2, TICAM1, CST6, C4B_2, RILP, LOC391322, NFKB2, DDX39A, ZNRD2, TACR2, NXPE3, C11orf98, HEXD, SYS1, TMEM219, PDZD8, CAPZA1, ARHGAP42, MZT2A, ADGRG1, RNF224, EPOP, ULBP2, YWHAG, CCDC85B, ZNF805, POLDIP2, DUSP1, FAM53A, ANAPC2, RECQL4, DDT, ELOB, IGFN1, DEDD2, MOCOS, SLC35G3, CLEC1B, DNMT3B, HSPBAP1, TIMM50, ABO, SLAMF9, ZNF444, HSD3B7, TMEM242, C20orf204, OIP5, HAPSTR1, ALG8, RTEL1, CFAP70, NELFB, UCK2, TRIM47, RPL19, THRA, MDP1, TM9SF1, TULP3, PHF12, STYK1, DDX42, BCAS4, ATN1, AVIL, GOLGA6C, OXNAD1, IFITM1, OR10G4, SLC16A5, NPIPB3, PLIN4, OGFR, POLB, PRKAG2, SRCIN1, RTN4RL2, POLRMT, DPEP2, CHEK2, ICAM1, MATCAP1, KPNA1, MAT2A, LCK, FYRD1, LRRC14, METTL9, PGC, HSF5, ARMH1, BTBD1, KLHL17, S100A5, MED22, FAM167B, BNC1, SLC45A1, DDTL, PAQR6, C11orf68, IFT20, VWA1, PIGV, OR4F16, MRPL9, IL1R2, C1QL1, TECR, TRIM69, MAP3K20, CCNL2, FOXP1, GALNT15, FLOT2, GATAD2A, C15orf62, OVOL1, TET3, FBXO6, SEBOX, PROK1, TNNT2, GLI2, SCYL1, WDR12, CABIN1, SURF2, S100A2, ALPI, LRP11, FOS, PPM1J, PHB2, JDP2, ZNF732, RNF222, TIMP2, SART1, ATP6V0A1, LRRC56, USP39, ZNF774, SLC48A1, SLC43A1, ARMC7, DNAJC14, CTSL, VPS16, RTF1, CAPN9, GATA5, BPIFA1, RASA3, TNK1, NRCAM, GTF2E2, GFRA3, LDHA, ORAI1, HEMK1, PTMA, CHRDL2, C12orf57, CASP14, ADAMTSL3, SFTA2, EFNA4, ISCU, BEST2, NFATC4, MYO1D, EVA1B, MRGBP, DDB2, ACKR5, HRAS, SENP5, SARM1, NCEH1, GPCPD1, PRICKLE4, SLC1A5, PRTN3, BCL3, NOL3, CCDC102A, TMEM278, INPP5B, PCNA, TRPM1, DENND1B, DDR1, PCGF2, CCDC47, ACBD3, SEMA6B, ZNF793, ATP23, YPEL4, BRME1, PSAP, CC2D1A, RPL10A, DLL4, CEACAM19, DHX16, PCDH1, SCN1B, CISD2, MACROD1, FBXO2, GBA1, KRT17, UQCR10, PRDX2, FOSL2, PLAT, PPP1R14A, PHYKPL, SMIM5, OR10G7, NRM, ORC2, KDM5C, GPT, STMN3, NPBWR2, SLC27A1, DCAF15, LRRN4CL, SMTNL1, AKTIP, PHAF1, AKT1S1, GBP3, IL20, TMEM102, MAN2B1, FKRP, HEG1, CDC16, SLCO4A1, CENPB, ERAL1, CPOX, CLCA1, APOC4, REXO1, TMEM41B, CRTC3, NQO2, GLIS2, CHRNE, XYLT2, LSM4, SERPINB6, RAB11FIP5, GNB2, RHOD, HAUS1, CLDN24, RNF183, KCNK7, PACSIN3, PCBP2, GMFG, POLR2A, REC8, BORCS6, SARNP, VMA21, ZNF512B, AHCYL1, WDR83, FBXO44, U2AF1L4, DBR1, EML3, DNAJC27, DCAF11, CCDC88B, CYRIB, SLC35G6, SRL, REPIN1, PPP1R9B, SLC26A11, BEND6, DZIP1L, B4GALNT4, OR10G9, ICAM5, TRADD, FGF22, SLC4A11, CIB1, MRPL20, ZNF629, RAPH1, EHMT2, PFAS, BOD1L2, WDR83OS, MYO1A, GJC1, DHX32, VTN, NECTIN2, ZNF18, DRC4, STX1B, ARHGAP31, S100A4, NDUFAF1, MFN2, PRMT6, PTRHD1, TNXB, LAMC3, RNF126, KDM2A, DENND4B, EMC9, RNF114, NT5C, STX8, RELL2, CFB, TMIGD3, KCTD5, ZNF114, RAET1L, MMP19, NRDC, FSCN2, FBXO3, TXLNA, GSK3A, ZGLP1, TCEA3, TFR2, GPR39, NAB2, ZCCHC14, GBGT1, FBXO41, PVR, PFN1, TCF25, THAP8, KHNYN, IL21R, GZMM, IFNAR1, ZFP62, PLCB3, CIC, ACTL6B, CHST3, MADCAM1, SMARCA1, CDC23, S100A3, ENO1, PLEKHG6, PTK6, FNDC11, HPN, FBXO31, MTHFR, MYG1, FAM13B, C9orf40, OSMR, SLC23A2, EEIG1, TRIR, S100A6, NBEAL1, PTGER1, ZNF668, PGGHG, AURKB, PGK1, CD164L2, TMEM53, DTNB, ZNF565, JOSD1, NMI, C11orf86, GATA2, USP14, TENT5B, RNASEH2C, GOLGA6A, RORC, NDUFC2, DCST2, CDC25B, EPG5, C1RL, SH2D4B, PC, HABP4, H3-3A, EMILIN2, FTH1, STRA6, PLSCR4, PLA2G1B, ARHGAP45, PCOLCE, THEM5, FANCE, TSPAN14, TIMELESS, TMEM208, SYNGR4, ATG4D, STEAP4, ADARB1, NEURL4, OVOL3, SURF6, PPIL3, SERPINB1, PPP1R37, PCBP1, CLEC1A, ADGRE2, RPF1, MOB4, TSPAN15, DIMT1, SEZ6L2, CCDC33, CAPNS1, VARS2, DPP7, DNAJC4, ZGPAT, PSMB10, CORO1C, CYB5R3, SLC10A6, LRRC26, RELA, DTNA, HES3, PMF1, LRCH4, ARFRP1, DNMT1, TNNI1, FAM161B, RNF208, MED29, ARHGAP39, A4GNT, CD22, NUP210, SDC4, CNNM3, ARL8A, PLCE1, NDC1, CNN3, DAZAP1, FLYWCH2, MUC1, E2F4, DLGAP4, TSTD3P, SCT, ACTR3C, CISD3, ABCA7, FRMD8, NCR2, WFDC6, CSNK1D, ICMT, MCL1, STK11, HAP1, SLC9A5, ZNF775, IL17REL, C1R, FAM174C, GIPC1, RBM15, HNRNPR, SIGLEC14, ZBTB4, PTBP1, BRD3, SNRPA, CFAP119, TMEM119, AURKAIP1, RBM47, BAGE5, SURF1, ZNF264, TLCD2, ISG15, SLC49A4, S1PR5, CIMAP1D, SH2D3C, NXNL1, GTF2H4, FDFT1, SPTBN4, PRIM2, TTLL13, HDGFL2, ZNF540, ENG, DUS2, CRTC2, NHP2, POLE4, C16orf54, PTPN1, CBFA2T3, PIGR, IAH1, SNTB2, ENDOU, PAFAH1B3, CTIF, LAD1, LPCAT3, WHR1, SLC35F6, MOSPD3, MANBA, SRSF12, RFNG, RSL24D1, CLIP3, SUMO2, NRP1, ITPA, MAEA, RASSF7, WBP1, PSME1, PIP5KL1, CTBP1, ADA, SIK1, ZG16B, TMEM256, SST, SIRT4, SART3, OPRD1, ATP6V0E1, CLEC17A, RIMS4, ATAD3C, EBPL, NR0B2, BAD, UROS, BANF1, CASC3, SMARCA4, SECTM1, TEX19, NUMBL, KDM4B, IFITM3, IL1R1, LGALS3BP, FDX2, ATG7, VDR, SRCAP, INTS4, SMYD5, RPL36AL, BSCL2, FXYD3, ST6GALNAC4, PDE6H, CDKN2D, GGCX, B3GAT3, MEGF8, TLX2, PIGT, BCCIP, SAP30BP, HEATR1, SGCA, IFFO1, LRFN1, STRBP, FSTL3, C4orf36, RNF181, PARP9, ALG12, ERP27, GRIN3B, NAMPT, MRPL38, EIF1AD, PLEKHF1, COL8A2, TVP23A, CRY2, RTP2, PALMD, PRSS22, SETD1A, YJU2B, MAU2, FBXL6, IL23A, TGM1, PPARD, GPR3, WRNIP1, SP7, C10orf143, SIGIRR, CCNL1, HRH1, PLSCR3, LPAR5, BOP1, WDR18, CDC26, ANKRD23, ITPKC, ELANE, SNX32, ATP13A5, C17orf107, EEF1G, FGFR3, WFDC2, TJP2, PRMT2IP, MGP, NDUFAF6, GSTT2, RAB4B, ARID3A, CDH3, FAAH2, BRD8, GPR153, C6orf132, ERAS, RGPD5, CDH19, CLCN6, UTS2R, CD59, RUNX3, RNF4, TRIM65, RAPGEF3, ADCY3, PHRF1, MYLK4, TONSL, CNPY2, CENPA, DENND4A, AZIN1, SLC66A2, ALOX12, GNG5, TMC7, NDEL1, RBBP8NL, NR2E1, RAP1A, SKIC2, KCNH6, CEP41, FOXH1, SMARCC2, CSKMT, ADCK5, EPC2, DPM2, AIM2, CFD, LDHAL6A, PTGR2, KPNA6, ETV6, OR4F3, CACNB1, IL6ST, NR1H3, TNFAIP6, R3HCC1L, RBM10, PANX3, C17orf67, GBP1, AAAS, ENTREP3, HSPB6, UBXN8, NSMCE1, DHX35, TNFRSF8, PRPF4, EXOSC7, ID1, TAL1, IRX5, SSBP4, ODAD1, ANO6, TRAF2, FXYD4, KEAP1, A4GALT, GEMIN7, SPN, PPP1R14D, ALOXE3, CHD4, TNPO2, CPSF3, SAMD11, DIO1, MBD3, TCEA2, CPSF1, ARL5C, PLXNB1, ZFTRAF1, GATA4, C4B, IRF9, SOWAHC, ALOX12B, MPZ, ETF1, ATP5F1A, ACE, TEKTL1, RGPD6, CDC34, EIF3I, NEIL1, TTBK1, SEMA4B, ZNF436, ZP3, SLAMF8, TIMM17A, CANT1, RPL22, USF2, ZNF141, SOCS3, GPR15, PSENEN, IGSF9, PYCR3, KCTD14, FCAMR, MROH6, ZNF569, NOTO, TMEM79, EGR1, DHPS, MAPK8IP1, PFDN5, RTKN, LMNTD2, CREB3L4, COPS7B, NOP9, HPS5, OR10G8, MGAT2, ROM1, CCNC, HS6ST1, TOP2A, CSNK1G2, SPINT1, CUL9, ASS1, ARFGAP2, SAMD14, LOXL3, THRSP, PCDH12, MTA2, UBXN1, ZNF146, GSTT1, PRSS21, IER3, C8G, NARF, SLC2A1, MLN, MID1IP1, NYX, UCKL1, ARID1A, ZNF479, PIK3R3, R3HDM4, AIG1, CIB4, ZC3H3, RAMAC, ZNF30, ZNF296, PLIN3, KRI1, PTPN6, TPD52L1, TACC3, SSNA1, SUGP1, LOXL1, WDTC1, CSRP1, MUCL3, MRPL4, B2M, NTSR1, UQCC2, COQ8B, TRAPPC3, PHKG2, PEF1, SETBP1, ATP5F1D, TRPT1, TTC21A, NELFE, KLF16, SLC16A4, CSF3, MRPS10, FBXW8, PRG2, RPLP0, COX7A1, SERTAD3, NEDD8, CHTOP, LZTS3, FAM120B, POP7, FOXK2, LRRC42, KRAS, ACAA1, NFKBIZ, MAP10, ITGB1BP1, ASPHD1, PXN, PRKRA, GORASP1, B4GALT4, UBXN6, TRMT112, ZNF143, MAST1, PRDM7, PLOD1, DLEC1, DUS1L, ESRRA, OR7A10, CPA1, KIF1C, ZNF571, C1orf198, EHBP1L1, YTHDF2, WBP2, GRAMD2A, GALK1, OR7C1, GMPR2, HRK, HAS1, CCT7, QTGAL, C2CD4C, FHL3, S100PBP, NKX2-4, ECM1, ATPAF1, DNAJC17, DEF8, PACS1, PGLS, TANC1, CBLC, HSPB1, KLHDC4, KDF1, TAGLN2, DRC7, MISP, GAPDH, GATA6, CDKN2AIP, RNF207, ARFGAP1, TMEM92, ACAP1, NUGGC, SERAC1, AEN, ARHGDIB, SLC39A4, SLC44A2, SLC35A2, CATSPERG, ELMO3, NLRP6, ZDHHC14, AP5S1, ARL11, KRABD2, SGSH, TP53TG5, ADAMTSL5, SAMD10, SEMA4A, DUSP22, MTHFD1L, VSIG8, KIF20A, SLFN5, ZNF180, SCRT1, COX6B1, LRTM2, COL1A1, RNASEK, PODNL1, LIN37, SCNN1A, ANKRD39, IDH2, MIIP, POLE2, DPF1, CHAC1, TINF2, SERPINF2, OSBPL9, ERGIC1, CDHR5, YBX3, SRF, PCGF1, TPH2, ZNF543, ESAM, KIAA2013, HSPE1-MOB4, UVSSA, CREBRF, PAN2, WFDC1, TAF8, UHRF1, PSMB3, SLC44A3, NRL, MATN4, ELP3, NDUFB7, STOML1, CDH23, FCN3, ESYT1, ADCY4, SLC34A3, CCND3, ZMAT5, FAM50B, FBXW5, SLC43A2, TTC13, PLK5, DET1, RBP5, SMAD3, ADRM1, CBLN3, SLC16A11, CFAP126, SFN, OR5K2, TFAP2C, MYO9A, VHLL, JTB, CUEDC2, MAMDC4, ADGRG3, CFAP52, HDAC4, ANO9, SHKBP1, SSC4D, PCSK4, C19orf25, KCNK3, IL5, PAF1, PRDX5, FHOD1, SMAD7, CLCA2, SLC52A2, DYNLT4, AHNAK, SLC52A1, CDC6, GPX4, MAG, TAS2R8, EPO, GPN2, ARID5B, SIGLEC5, GPS2, NUSAP1, RIOK1, MREG, PNKP, DNAJB1, RAD51D, PLEKHA3, SSR1, RAD54L, ROR2, NEMP1, RHOC, PAM16, CLEC9A, PCNX3, NUDT22, RHEB, TPGS1, RAB13, PPP3CB, KRT9, UNK, GTPBP3, TIGD5, FASN, PLK3, ADAMTSL4, MAPRE1, TRAPPC2B, TMEM97, ZNF460, CERK, TUBB, GPR37L1, NHSL3, TM2D3, MGAT1, NUDC, SIGLEC11, PSEN2, C19orf33, FITM1, CFAP157, LCN12, HSF1, IKBKB, TMSB10, AK1, CHTF8, NGRN, CCNE1, CLDN22, FUZ, XBP1, BCL6B, NOTCH3, DKK4, NDOR1, KLF1, SNX3, FXYD7, ZNF367, ZDHHC3, ZFP36, TMEM141, FBXO24, PCDHGC4, KIF2C, HES7, FBXL19, RPL26L1, CDC37, ACBD5, UCN2, HERPUD1, HNRNPF, TMEM9, ACSF3, TBCB, CAPG, FRS3, CATSPERZ, PPP1R14B, IFNAR2, RHOV, DENND5A, C4A, ENGASE, VMA12, NEIL2, ACSS1, SLC33A2, OGFOD2, CABP7, IRF1, GET3, PDE6D, ACP2, FEM1A, SLC35G1, PIM2, BST2, PTDSS2, TNFRSF1A, NAPRT, PLIN5, CYP26B1, AGRN, STX4, SCX, ST6GALNAC6, IGSF23, KCTD13, CATSPERQ, FPR2, LBX2, LKAAEAR1, UBAC1, NPFF, BHLHE40, MXRA8, YTHDF1, IRF4, GANAB, NRGN, VSIG2, NR1D1, CS, GCNT1, POLR2I, PROSER2, CAGE1, PYHIN1, PRDM13, RPS15, HACL2, AFF1, KIFC2, DXO, GDPGP1, HPCAL1, VWA5A, RARA, TREX1, SLC12A8, STAG1, RABL6, MAP3K1, BAHCC1, GMEB2, GOLGA6D, PDK2, FRG2C, EME1, EIF5A, NME9, HIPK3, BEST4, TBC1D1, SRRM2, CDCP1, WNT8A, FEM1B, CRB2, TTC31, S100A1, PROCR, C5orf24, BTBD19, ZSCAN5B, TMEM234, CDIPT, CFAP45, CHSY1, NKX2-3, TOR2A, ALAD, IER5, SLC35C1, DBNDD1, PDE4DIP, LTK, USP43, UNC13D, C1S, CACUL1, CCDC81, CEACAM16, CLK2, DNAH14, TMPRSS9, FAM184A, KCNK4, PALM, SPEM1, KCNG2, SELPLG, CYP4A22, SP1, RHNO1, ZNF487, UBE2V1, EDC4, C1QTNF1, C6orf136, GPATCH3, EPS8L2, CLPTM1, GRAMD1A, POLR2E, CCDC51, ANKRD52, LDB3, FLOT1, BAGE3, NTNG1, STAC2, HES4, WDR81, RANGRF, FPGS, HSBP1L1, UQCC3, COMMD7, UTP11, FOXM1, ATAD3B, MMP24, HAMP, POMGNT1, ZSWIM4, ELL, TARS2, VPS28, TTC39B, CAMSAP1, CCDC142, GUCA1A, C11orf91, PSD, ITGA3, RARRES2, APOC2, LMNA, PSME2, GUCA1B, DPM3, DCST1, RNF41, HAS3, POLE3, ZNF333, RAD50, NDUFV1, SLC16A13, VPS4B, ITPKA, ZDHHC5, GSTT4, AGTPBP1, RAB21, SLC2A4RG, COG2, MSN, SLC4A4, LIMD2, MYLIP, CLDND1, ITPKB, PGBD5, CYP4B1, NKAIN4, KXD1, ZCCHC12, CRELD2, PECR, TSGA10IP, XIRP1, CHMP4A, NLRC5, DVL1, SYT12, MICALL2, IL4R, TMEM235, ODF4, GSTT2B, PKP1, GAST, PLEKHS1, LMOD1, PLOD2, SH3BP2, FXYD1, PRSS33, HIGD1B, ZBTB12, SCAMP4, HIVEP2, TMA7, NKIRAS1, MAN1A1, EIF1, TUBB4B, LRRC25, TRPC3, RAB3IL1, PTRH2, OR1I1, BCL2, TMEM203, KRTCAP2, USP32, SDHC, CPA2, PRRT2, TAF1B, SLC25A45, RAET1G, VSIR, HEXIM2, SNAI1, FCHSD1, TSPAN1, OAZ3, TNIP2, ARHGEF15, ERLN, DGAT1, NCAPD2, MTX1, CBY1, NCBP2AS2, PSMD9, CHCT1, NEDD8-MDP1, LAMTOR5, SLC35G2, OR7A5, FBLN2, SENP8, MRPL27, PTGDS, CFL1, AGTRAP, CCDC57, HSF4, STAT6, TGM2, ZNF570, RPS8, TXNDC15, KDM2B, OGFOD3, PNPLA8, HK1, RB1CC1, EGLN3, BPIFB1, EEF1D, TIMM10, ZBTB39, PHLDA3, XRN2, ATP6V1C2, HSPA12B, SMAD6, COIL, C3orf18, RPS6KA4, DDX59, PMF1-BGLAP, SH2D6, CABLES2, ETV2, LTBR, PLPPR3, EFTUD2, C20orf141, COL16A1, HSCB, ZNF787, THUMPD3, LTBP4, RNF24, TRNP1, SYTL1, CA6, GRAMD4, LDHC, LRRC45, GAL3ST3, ARRDC4, HEMK2, GALP, CLEC3B, SCPEP1, MIA, SYNJ2, TUBB3, MAP2K4, PTPDC1, LRR1, ZAN, RIPK1, PRR13, ALPP, PM20D2, MIP, ZG16, ENTPD7, RECQL5, DLL1, CD27, APMAP, CTSW, PARP15, VEGFB, NUP85, POU3F1, DRAXIN, NRN1L, SHISA5, CETP, YIF1B, IQSEC3, MYD88, KLF13, ITGB4, DNPH1, SF3B2, ABCA1, VAMP2, SLC25A35, FCMR, TFAP4, ACTMAP, CYB561, KISS1R, FIBCD1, SLC43A3, SPEM2, SCARF1, GTF2H5, IPO4, HSPE1, BCL7C, NIF3L1, DRAP1, AGT, ADAT3, C19orf12, EEF2K, NUDT8, NAP1L4, PJVK, KRT16, RNASEH2A, TP53INP1, NOP2, BAGE, TOMM22, RGS19, COQ6, POLR3E, FAM187B, PSKH1, OR5K1, BGLAP, TNFAIP1, IL13RA1, ZFP36L2, NABP2, STRN4, DST, APOC1, PQBP1, FLYWCH1, IQCC, ZDHHC18, ISG20, LIME1, VPS18, NDUFC2-KCTD14, NPTXR, GAMT, EPPIN, RAB11A, CLEC12A, NNMT, CHRNB1, DDX28, ARMC8, SLC68A1, CCDC74A, HFM1, ICA1L, MYL6B, ETFRF1, RFFL, GCN1, ACTN1, TMEM265, CLEC10A, MDFI, EEF1A2, PPP1R16A, TMEM120A, DCDC2B, CYP1B1, TMEM169, EFNA2, PPP2CB, CIRBP, C1orf167, MVP, CPNE6, TRPC4AP, BLVRB, TMEM150A, MRI1, TEAD4, COQ10B, MAP1LC3B, JUNB, PKM, EMG1, PHPT1, PHLDB2, SHISAL1, ORAI3, TAS2R7, MTMR4, MVB12A, TTC16, ARHGAP33, PDP1, ARRDC5, PNRC1, STRADA, CTBS, TMEM95, DHRS13, SERPINF1, ATP5MGL, IL10RB, AMHR2, SERPINB9, MAP7D1, TBC1D17, RNF31, CIROZ, FKBP2, ICAM3, DQX1, C2CD4D, PANK2, SLC44A4, HCN3, HDAC11, ABCB9, ACBD4, PCSK1N, BCL6, GRIN1, HTRA2, RAC3, RBFA, RPS6KA1, IFITM2, CCDC183, SNX16, CLASRP, CBARP, TIMM13, HCN2, INCA1, TRIM25, TAF12, SPIRE2, MAVS, FASTKD5, RNF167, GPC6, CCDC28B, TMEM107, TDRKH, LRRC24, GLMP, DEK, ZNF410, XRCC5, TMEM230, LURAP1, TRPM6, ADNP, GNG3, BSPRY, GJD3, LDLR, DGKE, PML, SF3A3, MAD2L2, KAT5, SLC46A1, NUBP1, POLDIP3, SAP25, CARD14, POR, RBMXL1, TM6SF1, BARX1, PLEKHG4, EGLN2, VAMP1, RBM43, CISH, GMCL2, ZBED4, MIDEAS, SLC12A4, PPP1R18, PEX5, STAT3, TUBA3D, PCDHGC3, PGPEP1, DCXR, THBS3, ZFHX3, CDH1, S100A14, NUP62, MIDN, CENPO, SUPT5H, CPA4, CARF, PYM1, KALRN, C15orf40, BPIFA2, REEP6, STPG3, SPMAP2, NR1D2, TAS2R9, KIF14, RBL2, PCBD2, ZNF691, BACC1, IL24, TAPBPL, MAN2C1, CSF1, TMCO1, MED25, EDF1, FTSJ3, FXYD5, KCND1, COX4I2, RGS3, TEX38, VAMP5, UPK1A, MED24, TARBP2, FAM89B, TMEM222, DOK1, C10orf95, GPR137, ALPG, SPACA6, ELF2, NME5, TIMM17B, DHRS1, GADD45B, GIMAP8, FANK1, PSMC5, HDAC3, PDE4D, MCTS2, RPL26, MAP3K12, C8orf82, ABHD17A, VMP1, ATP8B3, TBC1D15, CATSPER3, PLVAP, DGUOK, NANOS1, TTC28, ANKRD28, TAC3, BRD3OS, CEP162, TMEM143, SLC1A6, KIF2A, GMEB1, CDK9, ZFYVE28, MBNL1, SPEF1, PKP3, DRD4, FGF11, ATAD3A, TMEM80, CDC7, LGALS8, UBE2L6, FERMT3, YARS1, PTK7, ODF2L, HKDC1, ACTG2, ADGRB2, KIF22, CATSPER1, KMT2B, OBP2B, PER1, IPO7, PAGR1, TSSK4, KCNQ2, BEST1, DPEP3, SPINT3, DCAKD, CAVIN1, NFIB, FBXL8, AP2S1, CLEC12B, RELB, IQSEC2, ADISSP, CLSTN3, IFI16, KDSR, KAT6A, AP5B1, GFUS, IP6K3, CFAP99, FBXW9, OCRL, DDRGK1, THEM4, ACY3, TC2N, PTCH2, KLHDC1, OR4C46, DMD, PDZK1IP1, ALDH3B2, ASXL1, CLP1, LINGO4, CTSB, SEPTIN4, TIPE1, IQGAP1, SRI, TNFRSF6B, HSPD1, PIGZ, NEU1, MLLT6, KCMF1, DLL3, ERF, KLHDC2, KRT14, S100A7, RNF213, CYSRT1, OR4F29, C2orf42, PRG3, ZNF304, FAM227A, PLXDC1, SLC31A1, DNAAF19, CDK16, CASP7, APOF, RPS16, MLC1, SUN2, RERE, ANXA7, MADD, CTC1, DIAPH1, LMNB2, BLM, COQ10A, CTRL, CEACAM20, UBA1, INO80B, PLCD3, STAT2, FPR1, IRF2, S100A16, S100A13, DEAF1, METRNL, SIAE, TP53BP2, KIF3B, FAM89A, DGKA, NKX1-1, RNF40, GCDH, RIPK3, PRODH2, ECT2, FBF1, GDF15, SLC50A1, PFKFB4, HM13, MDC1, MOV10L1, OR7A17, PTOV1, KIF18B, NMT1, SLC39A1, CARD8, NCOA1, RNGTT, USP45, UBE2D3, C2, CYBC1, TMEM120B, ENSA, CIITA, PCK2, CIDEB, ZNF792, PLEKHN1, CAMSAP2, SF3B1, PRPF6, TMEM145, RIIAD1, HDAC1, QRFP, LTB4R2, FKBP15, CSTF3, HDAC7, FBXL15, MSL1, DPF2, ANKRD65, TFEB, RAVER1, SBNO2, PXDC1, CLEC2A, TRABD2A, LBHD1, RNF169, MORN3, ART4, TMEM210, BAGE4, CCDC185, HCRTR1, FAM151A, PRKD2, LTBP3, C19orf53, CCDC117, FNDC8, ITGA11, FOSL1, RAET1E, RPL15, DNAAF2, SLC16A3, KCTD11, DEF6, GLRX3, PLEKHG2, NAA35, ELP2, SPAG7, SLC25A44, AZU1, MRPL53, RPL7A, FKBP7, BTNL8, WNT7B, TJP1, SMG1, TIGD3, FAM222B, CYP21A2, UTP4, SCAMP3, ICAM4, LCAT, TOMM6, PCED1A, WDR31, NEK6, TMEM239, ALX4, PERM1, OXSR1, KDM4C, VSX1, BCAM, ADGRG5, PRSS41, CAMTA2, MUS81, SOX18, RPS27, SYNC, LAMA5, RTBDN, ATP2C2, MRAS, MAP3K11, HPD, NCBP2, LTBP1, LTB4R, TXNL4A, SEMA4C, STK35, DPYSL5, QPRT, LRG1, COL7A1, SLBP, DELE1, SPMIP3, B3GNT9, KCNK6, AURKC, TAFA3, PIM3, GATAD2B, RAB23, DNAJB8, MEX3D, APOE, RGN, PGS1, MRPL51, SLC25A28, IFITM5, ZBTB32, PRSS27, TPRN, ANKRD30BL, BMPR1B, PSTPIP2, CARS1, LRRC61, HDHD3, SPG11, GFAP, BPHL, MAZ, HELZ2, GPS1, RNF14, NDUFB11, ENO3, GSDMD, APC2, GTF2H1, PIGB

Column: can-22-0423_supplementary_table_s6_suppst6.xlsx-SUM149_D_R_targets-GeneSymbol
Caption: Supplementary Table S6  Click here for additional data file
Genes (174): SLC35G3, LMOD1, CYP11A1, GBA1, OR4C46, PSME2, GLIS2, C1S, TTC16, RBM34, SEMA4A, NEDD8-MDP1, NGRN, NEDD8, RTEL1, C1R, SLC50A1, TOMM20, VHLL, IRF9, PTRH1, CENPA, DCAF11, CAVIN1, CLSTN3, CEP20, FNDC8, MAP3K12, RUNX3, DPM3, GLMP, TP53TG5, PCBP2, DAZAP1, CPNE6, SSR1, TARBP2, RPS6KA1, ZNF774, WFDC6, EFNA2, AMHR2, GMPR2, TM9SF1, MDP1, RFFL, IDH2, PARP15, DPYSL5, KPNA1, FITM1, PAQR6, SRL, MYO1D, CLK2, SEMA4B, SENP5, PIGZ, LIME1, TIMM17A, REC8, FPGS, ARL8A, BCAM, PARP9, TTLL13, ABCC1, ARFRP1, GMEB2, UNC45B, RIOK1, KRTCAP2, EMC9, KCNK3, MIDN, NECTIN2, PAM16, ATP6V0A1, ZBED4, CHMP4A, CIRBP, ZGPAT, WFDC2, ELF3, LTBP1, PIM3, DEFB115, ABCC6, GPR37L1, CCNL1, SMG5, SH2D3C, NDE1, PEX5, PIGT, ENG, PSME1, TRIM46, RBP5, CBARP, DTX3L, GDPGP1, FAM174C, CIB1, THBS3, EFNA1, CDK9, SCAMP3, RNF31, MTX1, STAT1, NOMO3, CAGE1, SPINT3, BGLAP, BCL3, C1RL, SH3RF3, MAMDC2, TFAP4, SLC2A4RG, ALG12, CBLC, IQGAP1, PMF1-BGLAP, TMEM79, STMN3, RAD51D, ANKRD30BL, USP14, PWWP2A, PRR13, GCNT1, UBL7, RNPEP, TINF2, DEFB116, CEACAM16, NLE1, CEACAM19, PCK2, STAT3, FABP6, SLC25A44, MUC1, EPPIN, TOR2A, DBNDD2, HCN3, TNFRSF6B, HFM1, SLFN5, NDUFS7, ATP5F1D, CCDC33, NCBP2, ARID1A, GAMT, CFAP157, MYH11, EPPIN-WFDC6, MARF1, NPFF, SLC35F6, ENTREP3, TSSK4, MAN1A1, PMF1, IPO4, FOS, CRELD2, NRL, SEMA7A, LMNA

Column: can-22-0423_supplementary_table_s1_suppst1.xlsx-Sheet1-Supplementary_Table_S1_List_of_genes_used_in_gene_signatures; can-22-0423_supplementary_table_s5_suppst5.xlsx-Sheet1-Supplementary_Table_S5_List_of_genes_used_in_gene_signatures
Caption: Supplementary Table S1  Click here for additional data file
Genes (200): LUM, COLGALT1, SDC4, SFRP4, ACTA2, GEM, PLOD1, COL16A1, FBN2, CXCL12, COL5A1, THBS2, APLP1, TIMP1, COPA, CDH6, ITGA5, COL4A2, COL5A2, VIM, ITGB5, FAP, FBN1, MAGEE1, TNC, CDH2, PTX3, PPIB, EMP3, SNAI2, COL7A1, NID2, RGS4, COL6A2, CCN1, HTRA1, ELN, FSTL1, ECM2, TNFRSF12A, SERPINE2, TNFAIP3, GREM1, FOXC2, ITGB3, MMP3, ID2, LGALS1, INHBA, IL15, LAMC1, MMP14, CALU, TAGLN, PLOD3, TGFB1, LOXL1, TIMP3, ITGA2, DCN, LRRC15, FLNA, WIPF1, TPM2, DPYSL3, FBLN5, PCOLCE, LRP1, COL3A1, NTM, CD59, WNT5A, SGCG, IGFBP4, GPC1, VCAM1, CD44, ITGAV, DAB2, OXTR, FAS, GJA1, CAPG, IGFBP3, CCN2, FGF2, PDLIM4, TGFBI, PRSS2, FZD8, BGN, CAP2, GAS1, SLIT3, PMP22, PRRX1, MXRA5, SAT1, SDC1, COL5A3, MYLK, SGCB, PVR, SLC6A8, COL6A3, LOX, IL32, SERPINE1, MATN3, PMEPA1, CADM1, MEST, MMP1, MSX1, POSTN, LAMA3, MCM7, PLAUR, NNMT, CXCL8, LAMC2, SLIT2, BASP1, GADD45B, CDH11, TGM2, PFN2, JUN, CTHRC1, ANPEP, SPARC, MYL9, AREG, FERMT2, RHOB, MFAP5, EDIL3, PTHLH, NT5E, EFEMP2, BMP1, VEGFA, THY1, ENO2, LAMA2, FBLN1, SNTB1, FBLN2, NOTCH2, DST, IL6, VCAN, FSTL3, QSOX1, TGFBR3, ABI3BP, IGFBP2, FUCA1, GLIPR1, BDNF, FN1, COL11A1, COL1A1, SPOCK1, COL12A1, COL8A2, PLOD2, MGP, CRLF1, THBS1, DKK1, SFRP1, VEGFC, COL1A2, TNFRSF11B, GPX7, PCOLCE2, TPM4, MATN2, MMP2, PDGFRB, ADAM12, TPM1, ITGB1, SPP1, ECM1, CXCL1, SGCD, COL4A1, SCG2, SERPINH1, GADD45A, TFPI2, P3H1, LOXL2, FMOD, LAMA1, COMP, CALD1, CXCL6

Column: can-22-0423_supplementary_table_s1_suppst1.xlsx-Sheet1-Unnamed_1; can-22-0423_supplementary_table_s5_suppst5.xlsx-Sheet1-Unnamed_1
Caption: Supplementary Table S1  Click here for additional data file
Genes (777): GDPD1, MGP, RIPK4, FADS1, AJUBA, SPINK5, GNG11, ERF, DPYD, KIF11, NQO2, KYNU, AATF, CPNE8, COL4A6, ASNS, PDZRN3, NRG1, UBOX5, CLEC2B, DSG3, STIM2, GDAP1, TMPO, CD109, MBNL2, BCL11A, SERPING1, DNAL4, SLC3A2, BICC1, MAGEF1, NEFM, GEMIN4, TIMP1, CCDC3, PPP1R12A, NOTCH1, TACC2, RRM2, TPX2, ANKH, CLCA4, TACC3, POLH, ANXA5, M6PR, CEP55, DUSP7, GYPC, PARD6G, KIRREL1, SPIRE1, PPP2R2B, SGCE, AHI1, DYNC2H1, TMEM47, DLGAP5, SLC30A1, HBE1, CTSC, ZNF598, TRAM2, PDE7A, CREB5, HOXC13, ATP1B3, CDHR1, TRIM25, ETV1, TFRC, MYLK, RCBTB2, SNX15, CENPH, LPXN, IL1R1, PPT2, MTHFD2, HEY1, EIF3C, ZZZ3, FGF1, ORC6, MRC2, KRTDAP, S100A7, LTF, TBCC, FDPS, COL1A1, IL6R, HTR7, MBTPS1, HNMT, FMO4, CDH13, SLITRK6, GPC1, RAB38, RTTN, CHCHD2, COQ8A, MYOZ2, CDC6, SPARC, ZNF425, RBL1, AMMECR1, EMP2, PSAT1, TCF4, CENPM, NFE2L2, NR4A2, SCG5, IDH3B, PLAC9, KRIT1, EID2, GPNMB, R3HDM1, CPT1A, CARS1, FKBP10, PLSCR4, WARS1, PABPN1, POPDC1, EGFR, NCOA2, PRMT6, TRIM29, PPFIBP1, ZNF281, PTGS1, MMP1, SLC35F6, DST, CROT, MAP3K12, ATP8B2, SHC4, NBEA, SPOCK1, PIGW, ZHX2, KRT17, BCL2L10, ATP1A1, FABP5, TEX10, CYP1B1, GOPC, PSIP1, LHFPL6, ADARB1, PDCD4, LAMB3, TIMP3, SCN1B, ADAMTS15, KLHL29, NR1D2, PPP6R2, POLA1, GMNN, SPP1, PRKDC, NDRG1, WDR4, PPP1R12B, SLC16A1, TSC22D3, ACKR3, IMPA2, NECTIN3, TSPAN7, EIF4EBP3, HERPUD1, KRTAP19-1, PRKRIP1, DCN, STARD7, CNN1, AEBP1, TFAP2B, IL13RA2, IL4, ZWINT, ZBTB21, S100A8, NPR3, NEFL, OLFM4, ADAMTS3, NDC80, SCD, DZANK1, KIF22, PPM1E, IRX4, NFIB, TENT4A, UST, DNASE2, PPP1R14A, COL17A1, IGFBP2, MAP3K5, WAC, ZNF22, RBBP4, ALDH3A2, ODC1, DDIT3, SRPX, JAG2, FAM135A, NEK2, HAUS2, OGA, SSRP1, FBXO30, ATP2B1, CDO1, RBBP8, ANKRD10, MIS18A, ST7L, BIRC5, CDC25C, MCM5, ANTXR1, ADGRL4, DKK3, DDX28, TLE4, ZNF605, COL3A1, SAFB, KCTD15, SPRY2, MBTD1, MAB21L1, RO60, CXCL1, PPARA, ORC1, GMPS, DVL3, MAF, CYP1A1, FZD6, MSRB3, KIF1A, FIS1, KCTD1, NNMT, TSHZ2, NEK9, ILKAP, ACTG2, ITGB3BP, MTPAP, DEPDC1B, ADGRL1, PCBP2, BIVM, VCPKMT, CDC45, VEGFD, SPHK1, VIM, MCAM, PLRG1, SLC35E4, CFHR1, MKX, ARHGEF4, NAP1L2, DEPTOR, DOCK4, SOSTDC1, ITM2A, ABCC5, STAT3, SLC38A2, IRX2, ATF4, CDCA7, NELFCD, FGF2, CBR1, DSC3, MCM8, SPOP, GJB6, AASDHPPT, TNFAIP6, CDC16, SLC2A9, OSER1, UNC5D, CSNK1G1, USP31, GSTA4, SYNPO2, GREM1, PEG3, HMGCS1, FEZ1, DBR1, ABCC1, HGFAC, ANKRD17, STAG1, TRPV6, KRT10, S100A12, EXOC6B, PCK2, COL12A1, DLL1, SDC2, MGA, COG7, MARK1, ACVR1, FBXO32, AFG3L2, CD180, CDCA5, XPOT, PRKCA, DUSP11, RRM1, ELOVL4, GPC4, PTPN13, PLA2G4A, TOP2A, SLC11A1, ANLN, PGF, MR1, SLC1A4, ELP1, LPAR6, ACER2, UBAP2L, EXT1, PPARGC1A, LMNA, CDC26, MCM3, SLC7A11, SENP3, COL6A3, MITF, CCDC8, CKAP2, PRC1, SH3PXD2A, STC2, SHCBP1, TP53INP1, CLCA2, PUM1, TRIP13, PPP4R3A, CIRBP, KLF7, FGF11, HSPBAP1, TRIB3, C21orf91, FST, UGT8, H4C3, PPFIBP2, MRM3, BLCAP, FBN2, ZBTB5, RBBP6, UCHL1, U2AF1, CRKL, RAD51AP1, PILRA, CTNNAL1, COL8A2, GLI3, EPAS1, RCC1, WWOX, SAP30, ZNF385A, POLE2, SERPINB8, HAS3, DEGS1, PIK3R1, OTUD1, H4C8, COL11A1, ABCG1, RPS6KA5, RAN, HELLS, RIOK3, MMP3, NEDD4L, MRPS18B, LCP1, TP63, IFI16, FZD3, TPM2, RPRM, MVK, RASIP1, SSBP2, E2F2, ASXL2, BCL6, ERCC5, PTPRG, KIF2A, QKI, PPM1D, GJA1, MMP16, SERP2, HR, NUSAP1, SEMA5A, UPF3B, MYH11, RASSF9, SIPA1L1, SNCA, RBM26, SPON1, SLC1A5, TCF7L2, CXCL6, SNX7, SLC35G2, SPRED2, ESM1, SACK1D, MRPS6, CAPNS2, S100A2, WDFY2, SLC20A1, SEMA6A, PRKD1, PKD2, SCPEP1, SORBS1, FGFR2, FADS2, ARID5B, SH3BGR, GLE1, METTL4, AKAP1, KRR1, CEBPA, BDKRB2, RAB29, MYO5A, BTBD3, DDHD1, MFN2, ZCCHC24, SESN3, ATG9A, SEC24D, GLA, HSPA9, TENM2, RASSF6, CTSB, RUBCNL, BICD2, GGH, SPARCL1, SFRP2, SERPINH1, BUB1, TSC22D1, JAG1, ITPR1, NCOA7, TRA2B, PCDH7, GPT2, GPM6B, ITPKB, ISM1, RNF4, VAV3, NASP, JAM3, NCALD, TBX3, FOXL1, CCN4, MME, RERG, CAPN3, TRAF5, HNRNPM, C9orf78, HMGCR, HTR3A, ADRB2, DENND2B, SLC36A4, RGMB, MIF, MT1G, ASS1, PCDH17, NUDT11, GK, AGR2, RBM19, CLDN11, ZNF395, PRR4, DLK2, THY1, IL1B, CCNF, GPX2, CDIP1, MYLIP, HTRA1, KLHL21, SERPINI1, CAV1, SQSTM1, LAMA1, KRTAP3-2, FABP4, DNAJC12, CHN1, CHSY1, BARD1, NPHP3, AKR1C3, SULF1, PARD3B, KBTBD7, HBEGF, COL6A1, ADORA2B, GALNT3, BRCA1, MUC5B, MID1, SLC25A20, SPRR1A, BST2, TNNI2, RNASE7, HSPA4L, TAF4B, LRIG3, FLOT2, CAPN5, PSMD5, PTTG1, PI3, CHRM3, ABCB6, MMP28, LAT, FOXN3, MAML1, TGFB1, PREP, ZNF503, SOX12, MAOB, DHX57, LUM, PLEKHM2, CLEC11A, CSRP2, MCOLN3, BRD2, PTHLH, MIS18BP1, SESN2, SLC7A5, ZNRF2, IFITM1, ANKRD11, GOT1, ETS2, CDC42EP4, CDC25B, FOXP1, CDK13, CD248, FLRT2, CTSD, NFIL3, ACSS2, BEX2, ADGRF5, CMTM6, COL5A2, RAE1, SRSF1, DUSP2, ARMCX1, SBSN, ZNF436, ATP2A2, CD1D, VSNL1, PHGDH, SYNM, FUS, PC, ADAMTS1, PAXIP1, MED27, CXCL14, THOC3, RNH1, RAD52, IRF6, PELO, MCM7, SHMT2, GBP6, POLE4, S100A4, KIF20A, MBD4, PPT1, ACER3, CYB561A3, SLC27A3, SNRNP48, F2R, S100A14, DUSP6, ANO1, MED18, SERPINB13, CYP2R1, SLC39A6, MCM10, SDC1, EBF1, LY6K, HMGB2, UCN2, MMP10, WDR37, ZNF346, USP28, RFC2, COL15A1, NDE1, CUTC, ASPM, PTPRZ1, STOM, TMEM237, MCM6, PLPP3, COPZ2, H1-2, MSMO1, ABL2, KIF2C, GEM, POSTN, MKKS, MAGEH1, CCND2, UNC5B, TOP3A, COL9A3, VPS13A, PAK3, OSTM1, CA12, SORL1, ZBTB43, SERPINB3, S100A9, NIBAN1, TNRC6C, SCARB1, PLPP1, MAST1, NMU, RAD50, SOX9, COL1A2, CPSF4, CCNB1, RPL27A, CITED2, SLIT1, ROBO1, NDN, GNAL, ID4, GTF2H2, SFMBT1, RAB36, KLK13, AKR1C2, KIF15, AGTRAP, DDIT4, ZNF136, PMP22, ADAMTS5, RAB39B, NOM1, TBC1D4, SLC38A1, BUB3, AURKA, DDX39A, ZCCHC2, CCNB2, PAPSS1, NAV1, KBTBD6, PTGFRN, NDUFC1, H1-10, ANGPT1, AARS1, DUT, DPH1, TBC1D2, CAVIN2, NAPB, COL27A1, SMC2, ITGA6, TEAD4, BZW2, NHS, TSHZ3, CDC7, PYGB, ATRN, PMVK, SVIL, DIO2, LGALS7, PCDHGA1, EXTL2, GPC6, GSTM4, CTHRC1, UBE2C, SLC35D1, PARD3, NR0B1

Column: can-22-0423_supplementary_table_s1_suppst1.xlsx-Sheet1-Unnamed_2; can-22-0423_supplementary_table_s5_suppst5.xlsx-Sheet1-Unnamed_2
Caption: Supplementary Table S1  Click here for additional data file
Genes (87): GRB2, CXCL9, IL2RG, IL1R2, CXCL10, CCR1, ITGA4, SOCS3, MYD88, PDGFC, CXCL11, IFNGR2, IRF1, CSF1, TYK2, DNTT, CBL, CSF3R, EBI3, CD9, IFNAR1, FAS, HMOX1, MAP3K8, LTBR, PF4, IL4R, PIK3R5, CXCL3, IL1B, IL1R1, IL17RB, CD44, STAT3, IL13RA1, A2M, PLA2G2A, STAT2, JUN, PTPN11, PIM1, IL6, CXCL13, INHBE, OSMR, IL3RA, STAM2, TNFRSF21, BAK1, CD38, CSF2RA, CD36, LTB, CD14, CCL7, CNTFR, STAT1, ACVR1B, TNF, IL2RA, CSF2, SOCS1, TLR2, IL12RB1, IL10RB, TNFRSF1A, TNFRSF12A, CXCL1, CRLF2, IL6ST, IL17RA, TGFB1, IL9R, HAX1, ITGB3, LEPR, PTPN1, IRF9, PTPN2, IFNGR1, IL15RA, REG1A, TNFRSF1B, IL7, CSF2RB, ACVRL1, IL18R1

Column: can-22-0423_supplementary_table_s1_suppst1.xlsx-Sheet1-Unnamed_3; can-22-0423_supplementary_table_s5_suppst5.xlsx-Sheet1-Unnamed_3
Caption: Supplementary Table S1  Click here for additional data file
Genes (155): IFNA5, IL9R, IFNA1, STAT1, IL19, SOS2, PIK3R1, STAT6, IL6R, STAT4, CRLF2, CCND2, GH1, IL13RA1, IFNW1, IFNAR1, CCND3, CBL, SOCS4, TYK2, IFNL2, SPRY3, OSM, CISH, PIK3R5, IFNL3, IFNA13, SOCS5, IL2RG, IFNGR1, CSF3R, STAM2, CSF2, IL12RB1, IL9, STAT3, IFNA6, JAK1, PTPN6, IL22RA2, CCND1, IFNLR1, IL21R, EPOR, STAT5B, EP300, CSF2RA, CBLB, SOS1, CLCF1, IFNE, IFNAR2, IFNA21, SPRED2, CSF2RB, PIK3CG, IL23A, IL2, IFNA8, IFNL1, JAK3, IFNA10, MYC, IL12RB2, SPRY4, TSLP, IL26, IRF9, IL20RB, CBLC, IFNGR2, IL13, CTF1, PIK3R3, PTPN11, AKT1, IL20RA, IFNA16, SPRY2, PRL, IL10RB, IL7R, LEP, IL2RA, IL3RA, IFNA17, CSF3, JAK2, IL15RA, IL6ST, IL10RA, SOCS7, PIK3CB, PIAS4, IL7, IFNA4, IL3, IL21, PIAS1, LIF, LEPR, IL23R, CREBBP, GRB2, IL13RA2, IL6, IFNK, PIAS2, PRLR, AKT3, IL12B, IL4, IL11RA, MPL, CNTF, IL5RA, IL11, OSMR, IL10, IL22RA1, SOCS1, EPO, IL4R, IL15, BCL2L1, CNTFR, STAM, TPO, IFNA2, SPRED1, STAT5A, AKT2, SOCS2, IL5, IL22, IL12A, IFNA14, PIAS3, IL2RB, PIK3R2, PIK3CA, STAT2, PIK3CD, IFNG, PIM1, GHR, SOCS3, SPRY1, IL24, LIFR, IL20, CSH1, IFNA7, IFNB1, GH2
